Paper: PMC3709009
Source: Rummagene, which extracts columns of genes from supplementary tables. Genes are given as human symbols even where the study used another organism, and not in the table's order.

Column: v1.xml-Table_1-Gene
Genes (21): ALPL, B4GALT7, COL1A1, COL1A2, COL3A1, COL5A1, COL5A2, CRTAP, FBN1, FKBP10, NHERF1, P3H1, PLOD2, PLOD3, PPIB, SERPINF1, SLC34A1, SLC39A13, SP7, TNFRSF11A, TNFRSF11B

Column: v1.xml-Table_2-Gene
Genes (14): AMER1, ANKH, CA2, CLCN7, CTSK, FAM20C, LEMD3, OSTM1, SOST, TCIRG1, TGFB1, TNFRSF11A, TNFSF11, TYROBP

Column: v1.xml-Table_3-Gene
Genes (5): COL1A1, CRTAP, FBN1, FKBP10, SERPINF1
